Paper: PMC4416344
Gene lists read by software from the paper's tables and supplementary files (Rummagene). Names were converted to human gene symbols, whatever the organism studied; row order is not kept.

Column: 13287_2015_Article_59.nxml--Unnamed_0
Caption: on TFs was determined by co-culturing TFs with the various macrophage phenotypes (Additional file **1**)  Macrophages induced up-regulation of pro-inflammatory and matrix degradation factors and down-regulation of matrix production- and tendon differentiation-related factors by TFsTNFIL-1βCOX2MMP1aMMP3MMP13DCNBGNCOL1COL3SCXTNMD
Genes (8): MMP3, DCN, MMP13, MT-CO2, SCX, TNMD, BGN, TNF
